Paper: PMC12533216 (part 2 of 5)
Source: Rummagene, which extracts columns of genes from supplementary tables. Genes are given as human symbols even where the study used another organism, and not in the table's order.

Column: 41598_2025_21595_MOESM9_ESM.xlsx-alpha-Column1_1
Genes (2164): EYA3, MAPK10, FUBP3, ANKRD17, RBM39, GABRB3, ENPP1, SPAG9, RAF1, WDR44, COX19, PDE8B, FBXL17, USP47, SNX14, ZC3H12C, BICDL1, CTDSPL2, TIAM1, GNA12, GCLM, THAP6, TENM4, PATJ, ADAM9, ABCC1, SYNPO, TRAPPC11, DCAF1, SIRAL2, G2E3, NAT10, CHN1, ASB3, CACNA1C, ANKRD11, CARD11, WDR11, ASH1L, SETD5, OLA1, REV1, SH3RF1, SLC20A2, CEP295, CDIN1, CDK12, TTC7B, NEK1, DSCAML1, SIN3B, BICD1, SIK3, MARCHF6, SCFD2, ITFG1, AGPS, AGPAT5, TP53BP1, S100Z, KDM4A, BLTP3B, TCERG1, RUBCN, UBE3D, ELAVL4, CPSF7, DNAAF5, RNF213, SLC35F4, ZNF248, ARHGEF10L, SLC25A36, EFTUD2, ABCC4, NDST1, NDFIP2, NAV2, TMEM117, PPHLN1, PAK1, SACM1L, TENT5A, PEX14, FNTB, MEIS1, MAML2, NSUN4, ERCC6, CHD5, CEP170, KIF13B, MAPKAP1, TBC1D22A, NET1, CDC42BPA, DRC4, FAM193B, GTF2IRD2B, XPO5, ALK, KIF16B, SLC35E2B, PPL, IPO11, RAPGEF6, BMPR1A, XPNPEP3, RPH3AL, POLA1, ZUP1, CUL1, SEC24D, GPC6, TSEN15, QTRT2, ELF1, NMNAT2, ZNG1E, LRP6, PNPLA8, CACNB2, PIP5K1A, POLR3A, ARGLU1, CDKAL1, RAPGEF1, KCNC4, ARL5B, LSAMP, ATF6, MAN2A1, PACRG, ARMC9, CNNM4, SRSF11, OTULIN, MAP2, HMG20A, KDM5D, ARL15, TMEM41B, CSNK1D, PSME4, ACSL4, CNTN3, ATRNL1, IFT81, PPAT, PRRC2B, ZNF251, ZNF26, SMURF1, TXNRD2, ZNF700, UVRAG, ANKRD36C, CEP70, KIAA0586, EML4, SPG11, GATAD2B, VTI1A, ZNF587B, TUT7, HDAC8, GLT1D1, JAZF1, FAM76B, GOT1, YAF2, SYNGAP1, TLK2, LRRC28, SCN8A, ZBTB44, PTPN9, EPB41, SCAF8, KIAA1549, PRKRIP1, LENG8, NUDCD3, ORC2, EXOG, NAA15, ZDHHC20, ARHGAP21, ZNF148, PPP1R14C, VPS45, ACSL1, NKTR, HECTD4, PHLPP2, R3HCC1L, CNST, MAN2A2, USP53, TUG1, SOX6, FZD6, HGSNAT, RNF4, PRUNE2, AP1G1, SFMBT2, ERCC6L2, CAPS2, ST3GAL3, SENP2, TBL1XR1, EVI5, DSCAM, SGSM2, RSPH1, FBXO10, IMMP1L, SGMS2, NAA16, TJP1, RAB39A, NUP107, HMBOX1, KIF26B, HDGFL3, MAP3K1, HLCS, AFG2A, POMT1, TRIO, TAF2, INVS, BTBD10, DOCK9, FNBP4, PPP1R12A, SEC22A, MYO1D, NUBPL, NOVA1, CPNE8, UBAP1, INTS6, GAK, SUN1, CCNT2, SNX9, SHLD2, INO80D, ZNF383, ASAP1, BBS1, FRMD5, MYO19, ARID4B, LRCH2, PTEN, SPATA7, CFAP70, BTBD2, MAST4, POLG2, TULP3, RHBDD1, ZDHHC13, NUP214, TMEM161B, DCAF6, AP3S2, PPP2R5C, MVP, WBP1L, SSH1, HBS1L, ATG7, CHFR, CNOT1, CHD8, JAK2, RASGEF1B, SBNO2, INTS2, PGS1, DVL3, CNOT11, SLMAP, PLCB1, CSGALNACT1, FBXO38, MFSD8, DLG1, RIMBP2, USP16, ATP13A3, PLPPR4, SHB, PRKCE, PTK2, PHF8, STAG1, RNF115, ZNF780B, SLC45A4, SIAH1, ADAMTSL1, SETX, DHX57, MIOS, FANCL, GON4L, KIFC3, LIMS1, HERC2, ABCC5, TM9SF4, RAI1, RNPC3, CCAR1, FBXL4, BRAF, MICAL3, TRAPPC8, RGS17, CDK11B, RPRD1A, GCNT2, ADK, RAB40C, VWDE, SH3BGRL2, PHKA2, CMTM4, ZNF3, MARCHF7, KPNA1, STAM, KIFAP3, SIN3A, TSC1, ZNG1B, PDE4D, CDK13, GTF2E2, BRWD1, MLYCD, TANGO2, COBLL1, RBM5, VPS53, TMEM63C, IRAK1BP1, PTPRM, TBCD, DTWD2, PRKACB, RABGEF1, KIF27, ABCD3, RNF111, DENND5A, EML5, GABPB1, GDAP2, ATXN2L, RB1CC1, PGBD5, SMURF2, KLHL20, IARS1, KDM3B, BCR, SNAP25, KCNIP1, UBXN2B, FAM135B, INTS9, LRBA, ARMC8, HERC1, TOX, CTNND1, SPTBN4, EPS15, NYAP2, GK, PKD1, RALGAPA2, RNF169, SETBP1, MAPK14, ABLIM1, SCML1, PARG, B4GALT6, COBL, RGS12, PRPF39, GNAO1, RNF13, ABTB3, ENOSF1, PKIA, ATP11B, XRRA1, TMEM62, SLC35A3, MAP3K7, SLC35F5, STAT3, CDK11A, NHS, LCOR, STXBP5L, SH3BP5, TTC28, PTPN4, HS6ST2, TRMT11, TMEM165, GLE1, RSPRY1, STIM1, CEP68, FAM168A, USP15, ENO4, CCDC85C, TMOD1, RBM12B, ZNF529, NSUN7, CDC42SE2, KIAA0319L, RAB11A, SLC71A2, ZNF10, ANKRD6, ZFYVE27, ULK4, AOPEP, PPP2R2D, FAM120B, DYNC2I1, ELMO2, PICALM, IFT74, PIGL, FCHSD2, NMNAT3, SLC9A7, MTHFR, NUP188, RTTN, FHIP2A, MYH10, NFAT5, BACE2, FAM193A, ZHX2, ZBED5, ATXN1, CNOT10, GAB2, GOSR2, LRRFIP2, PHF3, WDFY3, DIP2C, BRWD3, FBXW8, LONP2, NR2C2, CCDC66, PITPNM2, KLC1, TTC13, UBR5, TASP1, SAP130, RALGAPB, PHF21A, INO80, PITRM1, PALS1, SFXN5, SOX5, RNGTT, ANAPC1, BCAS3, MTMR2, CCDC30, MANBA, LGALS8, ANKRD44, LARGE1, ENOX1, AGK, DIDO1, MAP2K4, RIMS2, FAM13B, ITCH, PCNX1, NUP58, SYNDIG1, NPHP4, LNX2, MCM3AP, GLS, ME3, PDE5A, PCBP3, YLPM1, FRMD4B, ADGRL1, RBL2, MACROH2A1, IFT54, BDP1, ZNF710, CASD1, MLXIPL, GFM2, MTMR3, ERICH1, TMCO4, MAPK8, SS18, SYNJ1, EML6, PER3, PUM2, WDPCP, SUCLA2, ASCC2, SESN3, PKP2, PCCA, MED9, POLR2J3, NUP98, SETDB1, IQCB1, VPS13A, LRRC8D, TYW1, CLIP1, ZNF618, IQSEC3, PPP4R4, GAB1, ANKRD12, TMEM200A, SGCE, ZNF420, ZBTB17, PIAS1, ZNF655, RALGPS1, RYBP, TCF4, SPOCK3, RAB12, ELF2, ZBTB20, ZNF782, ZFYVE9, TCF20, RSBN1L, MMP24, RAB27A, HIPK1, SYNE1, DOT1L, USP3, RHOQ, TRPC1, UBE3C, LPIN1, ATRN, USP49, TMEM131, PTPN2, CNTN4, MEIS2, YTHDC2, ETNK1, NUP42, USP12, NF2, ASCC3, MPDZ, KCNMB2, SNX19, CUL3, RABGAP1, NRF1, CADM1, ELAPOR2, TTC17, MAMLD1, OSBPL2, LIG3, LUC7L3, METTL6, WWC1, TJP2, ARID2, ZNRF3, PHF20L1, POC5, CYLD, FSTL5, FPGT, KANSL1L, DGKD, ACAD10, FRYL, GLYR1, TADA2A, IGF1R, PHLPP1, TMX3, CSTPP1, ZNF274, PPP3CB, ETV6, AMBRA1, LPAR1, TBC1D2B, KIAA1328, XPR1, MAP4K3, RANBP9, DHX35, DEPDC5, MRE11, ATR, ZDHHC14, GGT7, NPIPB4, WARS1, ZNF638, WRN, TAF1, ZNF462, BAZ2B, TCF25, TRIM44, BCAR3, DNAAF9, KLHL29, LHFPL4, FAM184A, LARS2, DCUN1D2, PLEKHA8, GPSM2, SEMA4B, LEMD3, LRCH3, PRORP, EXT1, XKR4, PDGFRL, TBL1Y, DNAJC9, TRIM9, XPO7, ERC1, GRHL1, AKNAD1, SLC23A2, JMJD1C, TANC2, BTAF1, CUX1, RPS6KB1, RPTOR, ARIH1, GDAP1, ARNT2, RUSC2, SNRK, VPS13D, TAF4, RANBP3, SSH2, ERCC3, GPATCH8, SIMC1, DCAF8, MIA2, SAMD5, SPIRE2, VPS13B, ST8SIA3, KIAA0753, ZNF7, AKT3, DGLUCY, MTOR, APPL2, EHMT1, ARMH3, KSR2, MCM9, DCDC2, PAN2, TENT4A, KLHDC4, ZSWIM6, ERCC5, MXD1, WAC, B4GALNT3, URGCP, ADCY9, NRIP1, EPS15L1, ABCA10, ATP6V0A2, WDR19, BBS4, SUMF1, SNRNP70, ACVR2A, BIVM, DHX36, SMG6, COG1, ERN1, DGCR2, UBR7, UBR3, AKAP8, SLC35F3, LIMCH1, ADAR, TMEM132D, NSD1, AKAP9, INPP4A, CC2D1B, CRTC1, FLVCR1, IRF1, PIAS2, TNNI3K, EIPR1, UBAP2, TSC22D2, DENND4C, ANKMY1, PPM1A, SARM1, IPMK, DHX9, PHC3, TYW5, REV3L, ABCA5, FOXP1, TPP2, CCAR2, SAMD4A, ATL2, OTUD5, LCORL, NAALADL2, TBP, PHTF1, ARL17A, CYTH1, BRF1, B4GALT5, ERAP1, NEK11, EXOC6B, EP400, VPS50, ZNF821, SLC4A7, SREBF2, KANSL2, QRICH1, WDR37, OXR1, PITPNC1, RAVER2, NCAM1, PCID2, PLXNB2, L2HGDH, FAF1, CA8, GPATCH2L, CORO1C, PPP3CA, RYK, FBXL18, TRAPPC10, PRMT3, RAB11FIP2, PHLDB2, MTA3, HDAC4, GTPBP2, RNF180, ZBTB35, MTFMT, SENP6, XPA, LMO7, PKP4, ZNF91, EPB41L3, ZSCAN5A, SPEN, SLC2A13, OPA1, ZNF483, GAPVD1, CCDC149, USP37, PARP8, TTLL3, IKZF4, MED27, RINT1, USP6NL, AAK1, RFX7, KIAA1217, FMN1, DST, PPP2R2A, UBR4, ARHGAP17, ABCG1, KLHL18, GTPBP10, PRKN, AP1B1, PELI2, CLEC16A, NFX1, ABCA1, PYGB, ZNF136, H2BC5, MSANTD2, SEC16A, CHD6, WARS2, WWC3, ANAPC10, LANCL2, NPLOC4, CBR4, MTMR7, OSBPL10, ARHGAP32, FARP1, N4BP2L2, SLC30A7, ZNF197, HIRA, PTPN12, DENND2B, JARID2, DCUN1D4, PEX1, TRPC4AP, NPC1, ZNRF2, PHF21B, COP1, WDR26, ZNF346, XPO6, TTC19, FPGS, NUP54, ARFGEF2, RNF216, DMD, CHD2, LATS1, PAK3, SCAPER, ZBTB25, MAP3K2, HSPA12A, EXT2, ATOSA, SH3PXD2A, TTC21B, WDR20, PTPRJ, GPHRA, ATG2B, TMEM39A, SLC35G2, KCND3, MYO9A, AGTPBP1, MKLN1, CENATAC, ASXL1, SUGP2, NUP88, TBC1D8, LUC7L, PNPLA7, SHROOM3, NSF, ZNF141, SCAF4, CARS1, TENT2, SLC60A2, KIF13A, FNDC3B, AP4E1, UBR1, ATP2A2, PHKA1, CADPS, FSTL4, IQCE, ZNF124, ZNF19, SORBS1, HNRNPL, TARBP1, ACTR3B, MYEF2, IKBKB, DDX60L, SEC24B, MCTP2, ZC3H7B, CPLANE1, SMCHD1, FKBP5, DLG2, NEK9, STK35, STXBP6, UBE4B, REL, OSGEP, MAGI3, ZNF189, ENOX2, ZNF275, DMTF1, TBCEL, PLCH1, MTPAP, SETDB2, PUM1, EEFSEC, MYSM1, MAP3K15, USP36, HELZ, NCBP1, CD302, TNRC18, SLC9C1, MGRN1, TEX9, NME5, RPS6KA6, POU2F1, SPATA13, TBC1D19, JAM3, OTUD4, SH3D19, PXK, AP4S1, CHD3, UBAC2, UEVLD, PTPRD, SDCCAG8, CDC14B, SOS2, CSNK1A1, R3HDM1, CDRT4, STAT4, LSS, PGAP1, MAFG, RBM33, MAP3K3, LIPA, USP25, FAM171B, MTERF4, PIK3R4, ST3GAL6, FBXO36, SEC23IP, CSRNP3, TCF7L2, SUCLG2, FBXO42, CABIN1, PCNX2, PCNT, ZNF121, RMDN3, ZNF280D, ATAD2B, TENM3, LIMD1, ZDHHC9, KATNIP, CCDC91, RPE, RPAP2, DENND4A, GPR158, RAI2, CCNL2, SLC41A2, MACO1, NCKAP1, SAMTOR, AFF1, ZBTB40, CAMSAP2, ADNP2, ENTPD4, STON2, SUPT6H, ZCCHC2, RTN1, CFLAR, FAAH2, THOC2, SFMBT1, RANBP10, ITSN1, SLC9B2, SCMH1, B3GALNT2, RIC3, UBTD2, NVL, ATP9B, MRTFA, ATXN7, GRIA3, ANKLE2, PLCB4, RMND5B, CSTF3, ARID3A, CLASP1, SSBP2, SP100, PHIP, ZNF506, SSBP3, CORO7, ZNF608, RBPJ, JADE3, SUPT20H, PIK3R3, ARK2N, SEPTIN9, PCF11, ZNF100, LONRF2, USP9X, AKAP6, STAMBP, CTPS1, FGF14, BPTF, KSR1, FARP2, PHYHIPL, VWA8, EVI5L, CDK10, ZDHHC17, KRABD5, REPS1, AFF4, SRGAP2, BTD, WTAP, RCOR1, SREK1, EXOC6, ANKIB1, STX18, LONRF1, RAP1GAP2, DYNC1I1, SIPA1L1, FBXO11, PPP2R3A, PLSCR4, PTK2B, RABL3, SLC7A11, PRKAA1, ABAT, KDM4C, SHLD1, GIGYF1, TASOR, ZNF791, KIAA0319, CYRIB, NCOA5, RC3H2, REDIC1, SRPK1, SAMD3, PSEN1, PILRB, STAT1, TEAD1, MTHFD1L, ILKAP, ADGRG2, HECTD2, TUBGCP5, SPAG1, MACC1, PRDM2, RCOR3, TTLL7, RAPGEF4, ARHGEF12, DSE, CNTNAP5, SECISBP2, CDKL5, ZNF331, SPPL2B, CAPZA1, BAIAP3, ALS2, SERAC1, ARFGEF1, CUL9, ZNRF1, METTL15, INTS14, LPP, SLC38A2, CHDH, PAN3, FNDC3A, DIS3L2, FER, XPOT, TBC1D22B, ZNF138, CAMSAP1, NCOR2, PARN, ABCB7, TNRC6A, SMPD4, NBPF12, DAPK1, TRIM33, ZNF33A, RIF1, CMIP, ASCC1, DNAJC6, ZNF460, TTLL11, CCNT1, KCNK1, FAM241A, SP3, ANKAR, SUSD4, ARID4A, NRDE2, TAPT1, CCDC32, NPEPPS, SLC25A46, SLC36A4, LZTFL1, PDE9A, SNX29, TNRC6C, GATAD2A, ANK2, PTDSS1, SLC66A2, MTMR1, RICTOR, PACRGL, NCOR1, NBAS, RNF103, KMT2E, ZNG1A, LAMB1, CACNA1D, FAM135A, LRRC49, ELOVL6, SCLT1, UBE2W, NACC2, ZNF544, PDPR, SF1, RELCH, WDFY1, HS6ST1, MOSMO, TTI1, EPM2A, RALGPS2, TRAPPC9, FBXO3, GSAP, FAM169A, COX10, ELOVL7, CEP164, ABHD2, PUDP, PLAA, AUH, TPST1, PAK4, ETFDH, ME1, HNF4A, ZNF721, TTC7A, PPP6R2, SUFU, PLCL2, CELF6, ZNF66, PDE3B, ZNF451, CREBBP, ADNP, ZNF490, CSPP1, DYNC2H1, ZFYVE26, FAM47E, CRADD, SPATA6, SLC9A8, IPO9, GBF1, ZNF81, DROSHA, UQCC1, NRCAM, RSRC1, MYRF, MCF2L, TMEM259, NFIA, PPP4R3B, RAB28, RREB1, PTBP2, SLC4A8, SLC44A3, TIAM2, PPARD, SASH1, CDK17, ALG13, USP4, HIVEP3, UBE2K, ELP4, SENP5, MDM4, SLC22A15, ANGEL2, TRIM26, EHBP1, ELL, TBL1X, CENPC, ZNF644, FAM120C, CLIP4, FAR1, PRH1, NISCH, DMXL2, USP42, PPFIA1, DRC9, NCOA2, COG7, ADPGK, KLHL2, KDM2A, ZNF516, UBE2O, HNRNPLL, FOXK2, ELMOD3, MARK4, KMT2C, ANKRD36, PISD, ANKRD13C, ZBTB43, LMTK2, ENTREP2, MSI2, MTUS1, RIC1, POLR3E, STK39, FAM149B1, RPRD2, SHPRH, KDM7A, NAXD, IDE, MBNL2, BIRC6, TACC2, SELENOI, FOXP2, TCP11L1, KIAA0232, DNAJC16, ETAA1, ZMYM2, SIK2, TNK2, TRDMT1, AGPAT4, ZNF678, POT1, SLC10A7, FANCC, MAP4, USP13, STK33, RRP12, YARS1, PRKAA2, ARMH4, NCOA7, MYO1B, ERMARD, ZNF507, UGGT2, MYO18A, PIK3C2A, FOXJ3, UBE2E2, ZNF398, SNED1, GNPTAB, TULP4, SHTN1, LAMC1, TNKS, YIPF4, ATP6V1H, SUSD6, UBE2E3, DNAH7, BBS5, MAGI1, PTS, HIVEP1, ALMS1, RBM6, WWC2, GALNT2, SNTG1, PBX3, PIGG, DPP8, VPS54, DPP9, WDR59, CRIM1, GOLGA8B, TMEM164, TTLL5, HYDIN, EPC2, AGO4, CNKSR3, STAT5B, RNF157, DYRK1A, CD36, FBXO34, CRMP1, BIN3, DNM1L, MIDEAS, SZT2, KIZ, VAC14, IQCH, GRIK2, CHD9, TRPS1, WDFY2, ATG13, EXOC2, HPS4, ZEB1, USP45, QSOX2, SORBS2, CNOT2, VPS35L, PPP6R3, PPM1B, DCP1A, VPS37B, EWSR1, EVL, SNX13, PKN2, CARMIL1, PATL2, EXOC3, RAB21, MED14, ESRRG, UBP1, PAM, SETD7, PSMD5, C1RL, SPTB, DPY19L1, AHI1, ABL1, CHIC1, MAML3, ZNF394, HLF, HTT, DENND1B, SYNJ2, TET2, MNAT1, TRIM2, KMT2D, DZIP3, MARCHF1, DTNA, MTUS2, DBT, AGO3, TSHZ1, STRN3, ZFHX3, VPS39, SLC37A1, AGO2, ANKS1A, DYM, MPP2, SLC25A12, SPIDR, ANKHD1, KHNYN, HOMER1, KLF12, ARMC2, C1orf21, CDK8, MED23, WIPF1, QSER1, MAPKBP1, GPATCH2, TNIK, PIK3CB, RAB11FIP3, FMN2, GIT2, SFPQ, IL6R, CAB39, NBPF11, ZNF827, PTPN13, PHC2, OTUD7B, ORC5, NBEA, CEP112, INTU, RCAN2, AVL9, PPWD1, PAXBP1, PEAK1, UTY, PBRM1, ODF2L, MARK3, MED15, CNOT4, IL17RA, ZNF595, GSTCD, MCF2L2, CUEDC1, NALCN, PPIP5K2, SLC30A9, IRAK2, ZC3H14, LMO1, DRC8, HS6ST3, RBM26, MAEA, ZFAND6, ADGRA3, ZNF708, ZNF587, RAP1GAP, CCNY, STX12, HOMER2, GGA3, RIMKLB, BSDC1, PGCKA1, N4BP2L1, AXIN1, AKAP10, C2CD5, SP4, RFX3, CCDC57, GTF2IRD1, ZNF875, PSPC1, ZCCHC17, TRIT1, ZNF266, KCNJ3, PER2, WDR75, ACACA, PDLIM5, DOCK4, MAPK9, SPPL3, OSBPL6, MECP2, CEP250, NSMAF, SLC22A5, MLLT10, SNTG2, WDR33, VPS37C, NCAPD3, MCPH1, RNF138, MAN1A1, ARL13B, ICA1L, SRSF2, PARP4, PPCDC, RUNX1T1, FBXL13, ARHGEF7, MAN1C1, LMLN, POLI, BACH2, RPS6KA3, POU6F2, SUSD1, DERA, ARMCX5-GPRASP2, ABHD18, HIVEP2, UGGT1, CRAMP1, LRIG2, L3MBTL1, NAA25, SLC25A13, YY1AP1, TRAPPC12, ESRP1, HID1, LTO1, TOM1L2, MED13L, ZNF37A, ST18, TSTD2, FBXW2, SESTD1, UBE2E1, BRD9, RFFL, RNF150, DOCK3, PHF12, ZNFX1, RLIM, ARNT, AFDN, KDM5A, CD99L2, NOCT, SENP1, MTF2, TUT4, ANKRD10, NUMB, DAPK2, RABGAP1L, STXBP4, C2CD3, MON2, FBXW4, TBC1D32, TBC1D1, POLR1A, PSD3, CCNL1, EPSTI1, GRAMD4, LEMD2, MTERF1, ZNF195, TECPR2, CDKL1, PLEKHA1, MED13, CRY1, FAN1, POFUT2, TMEM196, SNX25, FAM228B, MIPEP, LCLAT1, MAPK8IP3, MMP16, TTC12, RC3H1, KDM6A, MCCC1, KDM6B, USP9Y, SUPV3L1, LRRC40, ZFAND3, NRG2, RASAL2, STK32B, IFNAR2, SOBP, SYK, HMGXB3, RAD54L2, OGA, MAN1A2, ADAM17, MPRIP, SERGEF, TRIP12, IFT122, ACACB, PLSCR1, ZBED4, PLCG2, USP24, SFI1, WDR73, EIF4ENIF1, DOP1A, FAM110B, DNHD1, USP54, CAPN7, CDON, MAP3K4, STXBP5, ACOT11, ZFP30, FOCAD, ATG10, LANCL1, CACNA2D1, SLC25A26, AEBP2, BOD1L1, JAKMIP2, NEO1, ERBIN, FAM219A, BTBD9, TVP23C, SPATA6L, ALDH1L2, TUBGCP3, ZKSCAN8, TMLHE, ZNF326, ZNF431, ZNF789, STK40, VPS13C, TRRAP, PCSK7, ATAD3C, CFAP91, GIGYF2, GLG1, PTER, MAP2K7, TOGARAM1, NEK7, CCSER2, AGBL4, CC2D2A, FGF12, NUP133, CUL5, SYMPK, CLNS1A, THOC1, MIB1, EVA1C, RALGAPA1, LDLR, VAV2, UBR2, HNRNPH1, ZNF609, PLEKHM1, KRABD4, EMSY, NLGN4Y, PIK3C3, TNFRSF19, RMP64, GSK3B, MROH1, SHOC2, DCAF5, USP34, SLC38A9, RELB, TRIM52, CREB5, PIGB, NAA35, OSBP2, BTRC, LRRC8B, UBE2QL1, ZER1, GAREM1, PITPNA, TSLIG3C, NLGN1, AGFG1, FTO, APTX, LUC7L2, NFASC, CHM, PLEKHG3, DMXL1, HERC4, TRAK1, TMEM135, CCDC14, STAU2, CBLB, FSD1L, INPP5B, GPR135, UBE3A, ACYP2, ZMYM4, MAML1, KLHL22, ARHGEF11, CFAP43, CLN6, APBB2, ST7, FYN, SCYL2, CAMK2G, SESN2, AMMECR1, TCHP, NFKB1, PIKFYVE, ALKBH1, EFR3A, GARRE1, PSMD1, PRP4K, LRRC37A3, ANKFY1, LMBR1, ZNF44, NINL, NIPBL, AMPD3, ATF2, SLC7A6, GPHN, WDR25, INTS12, ASPH, PAX6, PARP14, ZCCHC14, ZFYVE28, ST6GALNAC5, NIPAL3, ZNF621, PDE10A, AGPAT3, NPHP1, HERC3, EIF4G3, IP6K1, CLCN6, MKNK1, CENPP, WASHC1, DPH6, IREB2, STK4, BANP, ANKUB1, FUBP1, ZNF709, CRTC3, AAGAB, RAD52, ITFG2, SMARCAD1, SLC35D1, LRCH1, PCBD2, MBTPS2, SEPTIN11, TNS3, ZXDC, PPP1R3B, KIAA0513, ADGRV1, ZNF493, NPAS2, UCK2, CLASRP, FUS, WWP2, ZNF586, KDM5C, MNX1, USP10, NDUFAF7, TPCN1, AP5Z1, RERE, ATP9A, OTUD7A, FASTKD2, ITSN2, COQ8A, FBXO31, STK24, DDX31, TNIP1, PPP1R9A, RAPGEF2, SLC25A14, DIAPH2, ZNF439, CYFIP2, ARHGEF28, ZNF407, ATE1, ZFAND4, SDK1, IFT88, RBBP6, ZNF718, FBRSL1, PTPRN2, CDC14A, ACAD11, CLCN7, NFXL1, GRIA4, LRRTM4, POLR3B, GALNT7, CTBP2, BNIP2, YOD1, ZRANB3, ZNF800, PLEKHA6, XPO4, LRRFIP1, ZMIZ1, CACNA2D2, GAS2, LRRC37B, CLCN5, NOL10, CEP85L, XRN1, DACH1, RNF34, QKI, DPP6, NCOA1, WAPL, RGS7, PTK7, KIF1B, STRADA, CPNE4, PDE7A, SHROOM2, DNAH14, TRAF3, H6PD, IFT43, OPHN1, KIAA0930, SMARCC1, THUMPD2, ZNF140, VOPP1, NPIPB5, ECPAS, RBM41, UBA6, PLXNA2, TRA2B, SPG7, TMEM184B, PRKD3, KLHL5, GPHRB, CEP95, NEMF, GLI3, NR2C1, CLASP2, PLPP1, RAB3GAP1, AGBL3, NSUN3, SLC7A1, SRPK2, PI4KA, LARP4B, DMGDH, MRTFB, RNF38, GBE1, PPP4R1, ZNF43, KIN, TCF12, MAN2C1, VEZT, ZNF814, ABI1, NSD2, GRIA2, EP300, MYO16, SMG1, NT5C2, ZNF335, PPP1R12B, SRSF4, WDR35, IQCK, GRB10, MTRR, STRIP1, RAD51D, RBM25, SLC4A10, SH3KBP1, RPGR, FARSB, FRY, ERF, SPAG16, GIPR, MYO6, TDRP, FOXK1, DDHD1, SRSF10, UNC80, ANKRD28, KANSL3, CTNND2, S100PBP, RPRD1B, CNTRL, RNF19A, SELENOO, PDK3, ATXN2, TOR1AIP1, ARHGAP44, NME7, ZZEF1, SGMS1, PDHX, AQR, ZCCHC8, MBD1, GSE1, SLC38A6, PFKFB3, ARID1B, PER1, COG3, MOK, CASTOR2, LYPLAL1, EDEM3, PCGF3, PTCD3, SNIP1, C1GALT1, ACBD6, RUFY3, CRY2, ZFC3H1, ZNF254, SPRED2, CELF2, RIPK1, PDE8A, NUP35, DCBLD2, ADAT1, MYO5C, DOCK1, FAM184B, PHF2, TSPAN7, STARD13, AP1S3, SRRM3, DPY19L3, CNOT6L, MICU3, PPP1R13B, AREL1, PPIL2, LRIG1, CMTR1, ZNF551, KIAA1671, CAMK2D, NDEL1, RNF130, SMC5, NLRC5, PLAGL1, SYT14, CTPS2, UNC79, PHKB, CHD1, UPF3B, CASK, GPRIN3, BRD1, MAP3K14, HSF2, ITGAV, GNAQ, NF1, ZCCHC7, AUTS2, CFAP44, PPP2R2B, CPSF6, KDM4B, MAP2K5, EDEM1, VRK2, PBX1, ZC3H6, BCLAF3, C9orf85, RBM15, MMAA, BLTP3A, IBTK, DLG5, SLC24A1, FRMD8, CUL4A, ATP10D, DZIP1, TBK1, CYFIP1, CEACAM19, AK9, SETD2, EPB41L5, MAU2, WHAMM, FAM222B, ZDHHC21, MEF2A, KMT2A, KCNMA1, DHX38, MIER1, PAWR, ZNF75A, MICU2, DNMT3A, GTF2IRD2

Column: 41598_2025_21595_MOESM9_ESM.xlsx-gamma-Column1_1
Genes (1564): FBXL20, GSTA4, NLGN4Y, PLPP1, KLHL2, SPPL2B, DBT, STXBP5L, VPS13D, CPSF7, PHKA2, SARM1, FBXO28, STAT4, FAM149A, AFF4, SNX29, FLYWCH1, RAB28, CNKSR2, SMPD4, TRAPPC9, WDR37, BIN3, CUEDC1, LSAMP, PLAGL1, SH3BGRL2, SPATA6, ZNG1B, CARS1, LUZP1, MRRF, ABCG1, INPP5A, ABI1, ZNF746, SASH1, FNDC3B, RELCH, SFXN5, DDHD1, NPC1, SLC49A4, CMTR1, SLC35G2, RNF130, POMT1, SELENON, PGM2L1, BBS1, MYO19, KLHL5, TTN, KIF1B, ESRRG, NSUN7, HYDIN, ZNF19, REXO1, SPATA6L, SLC8A1, MAP3K21, VWA8, ITGAV, GPR158, ERCC6L2, NFASC, STK38L, PRP4K, FGF12, ACOT11, PACRG, PIGL, MACO1, NAA16, GALNT7, ARHGAP21, TM9SF4, BSDC1, UBE2W, DZIP3, AMOTL1, CHD2, SLC35F4, MTHFD1L, MTRR, TCP11L2, USP3, SAMTOR, SERGEF, SNRNP70, SIPA1L1, PIGB, SMIM8, PRMT3, CHST9, FLVCR1, IPPK, LANCL1, PPP1R13B, TBC1D19, ALK, NHSL1, BTRC, METTL25, C5orf22, ARHGAP32, RNGTT, UBE2G1, TRAF3, AP5M1, TBP, MCPH1, CRTC3, KHNYN, OLA1, CDKAL1, SNRPA1, CLCN6, CDIN1, ARMC2, ZFAND6, SNX7, MSI2, ATP9B, HDAC7, NFATC2, BTBD2, THUMPD2, MMS19, PLXNA2, MTMR7, ZNF100, EFCAB6, NBAS, ZNF551, TCF4, ATXN2, SHLD1, ENOX1, ZNF335, ABCA5, PDK3, FYCO1, MIA2, AGBL4, ZXDC, MED15, KIAA0232, SUGP2, ZC3H6, ZNF587B, USP36, NOCT, PLCG2, MIPEP, PIAS1, LRRC49, DSE, LRRC8B, LATS1, CAMK2G, PARP8, ZZEF1, STON2, ACSL6, CAMKK1, LRRC40, ARID2, AGPAT3, CLN8, ATE1, TSEN2, MTMR2, DZIP1, HPS4, NUP214, KLC1, TMEM131L, USP54, KLF12, BBS5, MAEA, CADM1, TRIM8, TACC2, VEZT, JHY, FPGT, DLG1, ERAP1, PPP4R3B, GBF1, TBC1D23, USH1C, GLE1, SGSM2, EHHADH, LANCL2, ARHGEF28, NCOA1, ZNF441, TAMM41, RYK, CEP164, ZNF280D, NDUFA10, IQCH, CDYL, DDB2, ICA1L, PHLDB2, BTBD9, LYRM4, SSH2, STK40, SEC61A2, DNTTIP2, CASR, ZC3H18, HDAC8, PPP1R12A, GALNT2, USPL1, EFR3B, DNAL1, ZDHHC17, IP6K2, CHD5, FAXC, MVP, PPP4R1, NUP205, MARCHF4, FBXW8, TDRD3, ZNRF3, KLHL20, GAK, GSK3B, SF1, SYNE1, PLEKHA7, ZNF827, SIK2, SCFD2, PBX1, ETAA1, ZNF195, CSAD, RAPGEF4, RRP12, YARS1, RLF, RUBCN, PIKFYVE, CHFR, MPP7, YAF2, ANKRD54, MYO9A, PELI1, PCNX1, GFOD2, SIPA1L3, KDM3B, PAK3, AGTPBP1, SYMPK, ZNF431, ARMC9, PDXDC1, TSPAN7, STRADA, FBXO3, ZER1, HELZ, LIMCH1, MRTFA, SOS2, ANKLE2, TMEM39A, CRAMP1, ATXN7, PRKD2, PISD, UCK2, FBXW7, DENND2B, GNAO1, MOSMO, SEC16A, DENND4C, PTPRG, PRKACB, NEDD1, NR2C1, FAN1, TRPC4AP, ARHGEF10L, ACAD11, NEK11, ASCC1, GRK3, PAK4, ITFG2, DYNC1I1, LZTFL1, LEMD2, TOM1L2, IARS1, GPHN, ZFP64, ARHGEF9, PPWD1, PCDH9, CLNS1A, HMBOX1, CNOT6L, GRIA2, PHIP, UCHL5, NIF3L1, ZDHHC21, FTO, VPS13B, DGKZ, HTT, AKT3, PPFIA1, DOT1L, TECPR1, LUC7L2, TRAK1, ZNF638, STRN3, SRSF11, LRRC39, ANKAR, ZNF346, ERCC3, PROSER1, FBXO31, ASH1L, MTFMT, TRIO, CACNB2, BTBD10, AGTR1, MAP2K7, SENP5, NCLN, SETD5, LRCH2, EFHC1, CPLANE1, ATP8A1, CTNND1, A1CF, TULP4, MEIS1, ITPR2, RBM12B, PEX7, PLEKHM2, CSRNP3, ZSWIM6, UTP20, GGA1, ATAD2B, TXNDC16, CABIN1, AP1G1, NR5A2, NINL, SH3D19, R3HDM1, TIAM2, FAM120B, SEC24D, TMX3, EXOG, MYO18A, RIMKLB, CRIM1, NBPF11, TBC1D32, LRCH1, ZNF493, AUH, COG7, SH3KBP1, LDLRAD4, FANCL, EVI5, CDC42BPA, NAA25, ADPRS, TYW5, GCNT1, CREBBP, TNRC6A, TNFRSF19, FUT8, ABCD3, EFCAB7, FNBP4, SPAG1, RAI1, MOK, WDFY3, NIM1K, CD99L2, ZNF254, RAI2, AMBRA1, KCND3, AGPS, SUSD1, SPATA7, GTF2IRD2, PDE4D, WDFY2, DNAH5, MTOR, PCCA, EYA3, ARL17A, EWSR1, CAPS2, MARCHF6, ZNF621, SUZ12, MAP3K4, ACYP2, ACAP2, RAVER2, POLR3C, SCYL2, MRPS28, NADSYN1, ETFDH, NFIA, RBM33, RPRD1B, NRCAM, PHF12, PLSCR1, MAN2A2, ATG10, WWC1, POLA1, AKNAD1, RABEP2, FARP1, HSPBAP1, KIAA1328, NUP188, AGPAT5, STXBP2, NOVA1, CCDC149, TTC13, ZKSCAN8, KIF26B, PBX3, GNAQ, TSTD2, DNMT3A, RPGR, POLI, ANKS1A, PIK3CB, NCAPD2, SMURF2, MYO5C, RNF43, DACH1, TENM2, VWDE, RNLS, TNPO1, SH3TC1, PHRF1, NRF1, ZNF461, DROSHA, DUS1L, NALCN, EVA1C, VPS45, FBXL17, TRIM44, GPSM2, WDR17, TIMM44, PLPPR4, MICU3, MED14, SPATA13, ANK3, KSR2, C10orf88, ILKAP, MAP3K14, LRRFIP2, RNF103, EEFSEC, MGST2, TMEM165, POLG2, BRF1, LEMD3, CUL9, PHF14, C1GALT1, GPAT3, KIF13A, ME1, ZNF121, TMEM164, ZNRF2, IFT81, FCHSD2, POF1B, TBL1XR1, ZBTB17, PHTF2, STX1A, MPDZ, SLCO5A1, CAPZA1, NPHP1, TGFBRAP1, TASP1, CCSER2, FZD6, REDIC1, PER3, TCF12, CPNE4, ZNF394, AP4E1, CHN1, SPATS2, CNOT4, FAM171B, RNF157, TGFBR2, EXOC4, FAM193B, SMG1, ADGRL1, ADHFE1, MLLT1, MED27, GLCCI1, MYRF, KIF16B, ENAH, CEACAM19, OSBPL6, MVB12B, RFX3, MAN1C1, USP9Y, SACM1L, SCAF8, PGCKA1, SUCLG2, DIP2C, BRWD1, ULK1, HMGXB3, RALGPS1, KRABD5, GAB1, SLC9A7, ZCCHC17, PCSK7, SMURF1, MED23, PRDM2, CEPT1, ARSB, SGMS1, FAR1, SAMD5, SPTB, DGCR2, RPH3AL, XPR1, TTC8, UPRT, SESN3, DYNC2H1, GNPTAB, RBM25, IQCK, UBE3C, CNTRL, MNAT1, TTC19, SLC22A5, MCCC1, PCGF3, TRA2B, MAMLD1, SLC30A9, DGKD, SPPL2A, NIPAL3, XPNPEP1, DCUN1D2, GPALPP1, ELMOD3, SHLD2, HACL1, ELF2, RMND5B, HIBADH, CNOT8, SLC30A5, PRR3, CACNA1H, GNG2, PIR, PSPC1, FAM135A, NSUN4, ADAM17, ODF2, CC2D2A, DDX59, WWP2, ATRNL1, KMT2C, VWA5B2, PDGFD, NCOA2, ARHGAP44, CSNK1G2, KMT2D, FBXW4, RBM5, ZNF37A, LARP4B, ZNF420, DHX35, PPP2R2B, DENND2A, BMPR1A, DOP1A, TBC1D22B, ZNF44, NMNAT3, AP1S3, ANKRD12, DHX30, SIK3, AACS, VPS37C, MYEF2, BMP2K, SRGAP1, PTPN4, AHDC1, SELENOO, CCNK, PER2, CDK10, SYNJ1, KIF27, ZMIZ1, RAB11FIP3, NME7, BTAF1, CD302, BPTF, SAP130, AKAP6, DARS2, COP1, HMG20A, POU2F1, PILRB, NOL4, NSUN3, SLC35A3, ZFYVE26, ZNF197, NSMAF, NAT10, TUBGCP5, RBAK, CPNE8, SLC45A4, PRKD3, PKP4, CFAP91, MAP2, AKAP8, ANKRD28, FOXN3, RGS7, GON4L, MYT1L, ARNT2, PTBP2, INVS, ZNF618, DRC4, CNOT11, PAN3, SLC7A6, FPGS, COQ8A, TMEM161B, TMOD1, SLC25A12, NOL10, MICU2, RIGI, BRWD3, SKI, CNOT9, PHC2, REL, PCDH17, NRDE2, HNRNPL, TMEM135, ETV6, ZNF821, FUBP3, SLC7A1, BRAF, SUPT7L, FGD6, IREB2, TFEB, ZNF507, NBPF12, ADK, AP3B1, LARGE1, CRADD, ZNF483, GATAD2B, UEVLD, AP3S2, RBM41, CDK17, ZNF3, ELAVL1, HERC1, B4GALT5, CSGALNACT1, LRIG1, HEATR5B, MINDY3, PCNX4, H6PD, DEUP1, AQR, TENT5A, BAIAP3, ACVR2A, EVI5L, ARHGAP24, CLASP2, WASHC5, ALDH5A1, L2HGDH, DYNC2I1, FKBP5, CNTNAP5, GTF2IRD2B, ANK2, SMG6, N4BP2L1, NPAS2, LCLAT1, PPM1B, KDM2B, THOC1, TCHP, AGFG1, OGFOD1, ZNF700, MTERF1, SETD7, ZSWIM5, ATP13A3, LMO7, ST7, SORL1, MTA3, RGS12, TMEM67, PHYHIPL, TNRC18, ARVCF, PKD1, SRRM3, IQCE, PRORP, CDK8, PUDP, ABLIM1, ODF2L, MIDEAS, CSPP1, IMMP1L, ALMS1, RFFL, USP20, WDR26, RB1CC1, FAM222B, SLC8A3, RAD54L2, TRPC1, PRDM5, MYH10, CSTPP1, PRCC, CTPS2, RHBDD3, ZNG1E, ACTR3B, ARHGEF37, EML1, KLHDC4, ATAD5, AFG1L, RTN1, SSBP2, CCDC18, NLK, ERCC6, METTL6, PPP3R1, PARD3B, TUBGCP3, SPG7, GRIP1, AVL9, ZDHHC20, ABCC5, SCN2A, INTS2, ABCA1, ABCC1, ABAT, ANKRD17, MAGI3, KATNBL1, ABHD2, GTPBP2, HLF, KIAA1549, WDR55, ACO2, CNOT10, GTF3C2, HECTD4, FBXL18, CD276, TBK1, RNPC3, ATP2B4, AHI1, PDE10A, KDM5D, NPIPB5, SNAP25, CACNA2D3, ARFGAP1, USP34, ULK2, ARHGAP17, RUSF1, FMN2, ZSWIM8, PALS1, GGA3, ZNF43, HERC2, SRSF2, UNC79, UQCC1, WWC2, WRN, PEX26, CA10, SAMD4A, POLR3E, ALG9, MON2, ZNF124, RIMBP2, CRY1, MAPKBP1, NEGR1, ANAPC1, CACNA1D, SOX6, PHLPP2, CTNNBIP1, CNTNAP3B, TANGO2, MTMR3, GRAMD2B, ANKFY1, SGCE, AKAP8L, SNRNP200, MYRIP, BTD, CAB39L, RBPJ, ABCB8, SLC41A2, GPC6, VPS39, PRKAA2, C2CD5, CDR2, NIPAL2, CACNA1A, RNF169, HS2ST1, RAB27A, ABCB4, SP140L, PRICKLE2, ZNF718, EML6, LRBA, PHLPP1, HGD, XPNPEP3, CNTN3, POLR1A, SEC24A, ELOVL6, STIM1, LRIG2, SYBU, CFAP92, WDR11, SLC4A8, WDR33, KIAA1671, RABL3, SCLT1, NUP98, KDM5A, XKR4, RTCA, MTPAP, GSE1, ECPAS, SLC4A10, SUPT6H, KIAA0319L, BAZ2B, CAMSAP2, PRKN, CCAR2, GAS2, RNF34, RPTOR, BIRC6, SLC4A7, UBAC2, NEMF, ZNF282, GOSR2, UBR5, TSC22D2, BMF, GPI, MAML3, PPARD, EIPR1, ZNF800, MTMR1, LPIN1, CERKL, YTHDC2, ZNF75A, MTA1, C2CD3, PPP1R9A, PTPN2, ZNF510, TMEM117, LRCH3, ZBTB25, ATAD3C, ZNF417, PGBD5, DNM3, WDR7, FGF14, ACSS2, ABCB10, MATCAP2, DCAF16, SDK1, DLG5, RMDN3, ALKBH4, MAPK14, CS, MARK1, IQCB1, LRCH4, ZBTB20, NCR3LG1, ZNF81, KIFC3, ZNF736, SLC1A1, ACVR1B, FASTKD2, APBB2, NR2C2, NCOA7, R3HCC1L, DENND1B, FAM184A, CHD1, ANKRD13C, RBM39, GIT2, JAM3, TMEM220, DCAF8, SVOP, RICTOR, TTC17, QRICH1, CEP170, POU6F2, OTUD6B, ARHGEF12, YIPF4, GIGYF2, ERCC5, NT5C2, AGO4, KIFAP3, TCP11L1, TRAPPC12, ETNK1, PCGF6, PRLR, MPP2, TCERG1, CUL1, DSCAM, UBE2E3, KDM4B, MAP4K3, IFT43, KIN, ASB3, CYP46A1, RLIM, COBLL1, MIER1, RNF111, UBR4, FBXO36, SLC38A6, OTUD7A, ANKS1B, INPP5B, ARHGEF18, ZNF529, PCNX2, RERE, ENTPD7, TAF1, MDM4, STK33, LMBR1, AP1B1, TNKS, NUBPL, PLEKHA1, STT3B, FNTB, SRSF4, TMEM62, DLG3, MPPE1, SORBS1, EPC2, DMGDH, AMPD3, ANKRD36, NOL9, TCOF1, CENATAC, RC3H2, DHX38, DNHD1, REV3L, GSTCD, ABHD8, ACOX3, PLEKHG3, SCML1, SP3, DECR1, GDA, ARL15, APPL2, CHIC1, SHOC2, RNF150, BICD1, XPO7, ARMC8, EFTUD2, SOBP, ST18, SCAMP5, EIF4G3, SHROOM3, NSD1, DDX19A, RNPEP, RALGAPA1, SNTG1, HIP1R, PTK2, RIC1, PPP1R14C, INTS9, CAMK2B, ATG7, MSH3, SGIP1, EPS15, ZNF708, SLC24A3, RASSF7, BBS4, NPLOC4, NUP133, ATP11B, ITCH, PPAT, FBXL13, SREK1, ZNF140, PTPRJ, ENO4, PGAP1, STARD13, SECISBP2, CHDH, SMC4, PPP2R5C, CACHD1, GATAD2A, PUM2, NUP35, ZSCAN5A, RAB40C, MCM3AP, STXBP5, ZNF253, PON2, DIS3L2, ADAR, NCAPD3, TPP2, STIM2, SLC71A2, FMN1, ARMH4, NAXD, SCN8A, RCOR3, RAB2B, MKLN1, PPP3CA, ZNF302, DEPDC5, MBD1, TRIM33, KCNT2, TMEM259, ASCC2, MAP2K4, PLEKHA6, NAA35, MBNL2, CTTNBP2NL, RAB12, HARS2, VPS13A, MKNK1, PSEN1, ELMO2, FHIP2A, ZFP30, MAP3K2, PSMD5, RPS6KB1, MAU2, NADK, EPN2, MPPED2, EPB41L5, KANSL2, WNK2, INTU, TAB1, ABCA10, PPP4R4, TRIM2, SEC24B, ITFG1, PHACTR4, ZNF138, ANGEL2, MMP24, PIGG, BDP1, SNX25, SLC30A7, PLEKHM3, TENM3, ZC4H2, SEH1L, GOLGA1, PKIB, TBCEL, PRRC2B, ZNF782, ZNF709, ROR2, SIMC1, PHTF1, ARID1B, SZT2, CDKL5, ANAPC10, DNAH7, HOMER1, CEP295, SFI1, INO80D, IPMK, UNC80, SLC9A8, DVL3, ZMYND8, CUL3, KLHL27, WASHC1, DLG2, UTY, KCTD16, SLC25A26, NRSN2, PARP4, NUP42, NPIPB4, NF1, MAGI1, QTRT2, GPN2, DDX31, HNF4A, SOX5, TENT2, TRRAP, TOGARAM1, EIF4ENIF1, PPIP5K2, GPD2, MIER3, EPC1, NUP107, TTLL5, CARD11, SELENOI, DNAAF9, ZNF224, ZNF7, TRMU, CYRIB, FRMD5, FAAH2, SDCCAG8, CFAP44, CRY2, NLGN1, ANKRD6, RC3H1, DRC8, ASAP1, PIK3C2G, APBB1, DNAJC11, GLYR1, RGL1, CYP39A1, VPS35L, IFT88, SUCLA2, NUP54, SLAIN1, ARID4A, PARG, DHX57, ZNF439, KLHL3, UBR3, TTC21B, ST8SIA3, CFAP43, ESRP1, ANKRD44, KCNJ6, RCC1L, RSBN1L, DNM1L, RAD9A, MAPK10, AOPEP, SUGP1, PPM1A, FBXL4, MTAP, TMOD3, HSF2, RAPGEF1, RPRD1A, ANKUB1, UBE3D, KIF5A, IDE, SCMH1, SCN3A, CEP128, OSBP2, LMTK1, PIK3R4, GRB10, NKTR, FBXO10, KATNIP, DNAJC6, EYS, EVL, LEKR1, ZNF626, QSER1, SRSF10, NEK9, WDR35, LARS2, CFAP69, UBE4B, DOCK4, IVD, PTDSS1, UBXN2B, SPIRE2, CDK11A, VAC14, ATP10D, CDC27, NET1, PRKAA1, TNNI3K, ARHGAP1, USP4, NUP153, LRRC37A2, ARHGEF7, HNRNPH1, RBL2, BCL2L14, FARSB, TCF25, TENT4A, MECP2, TMEM63C, ZNF875, BICC1, SEL1L3, TRIP12, RBM26, PHF21B, IP6K1, SNX13, DTNB, SUPV3L1, MAPK8IP3, RPE, RAF1, ARHGEF11, CDC14A, ZDHHC14, BRD1, MTUS2, FKBP15, PTPN12, PRUNE2, GOT1, MLLT6, ZNF451, PEX1, TRAPPC13, HIVEP1, NAV3, CEP112, ZNF133, ZMYM2, AGO2, NPEPPS, ZNRF1, MIB1, BCAS3, KPNA1, PLEKHA5, FAM120C, POFUT2, GPATCH8, ZNF407, CFAP70, IKBKB, NISCH, RBM12, TCF20, FAM169A, FAM110B, RFX7, DCAF1, USP24, ADNP2, ACER3, GIPR, LMLN, IPO9, KATNA1, CEP83, CDK11B, EPM2A, ZNF23, C1RL, GTF2IRD1, ZNF317, ALKBH1, ATOSA, WDPCP, RNF213, GOLGA8B, DOCK3, TEX9, HSPA12A, UBE2O, TTC7A, MLYCD, FRY, CCNL1, TTLL3, XRCC4, PPIL2, HIVEP2, AGK, APOOL, GPATCH2, ANKRD52, NCBP1, TJP1, MPHOSPH9, CHD6, MAP3K3, PRIM2, RANBP10, PLCH1, LRRC8D, NFXL1, DGCR8, TTC7B, CRACDL, WDR20, GNPAT, ODR4, SNED1, CACNA1C, EXOSC3, IL1RAP, CCDC66, RTTN, GCN1, ZNF266, MARK3, GGT7, CPEB2, UBP1, FBXW2, BCL2L2-PABPN1, CBLB, TJP2, MTUS1, MAN2A1, TECPR2, B4GALT6, SNX24, ACACA, SUPT20H, CARMIL1, KDM6A, SYNPO2, BIVM, EDC3, SACS, ZNF141, DNAAF5, MTHFR, SEC23IP, LRRTM4, DHX36, DNAJC16, EXPH5, UBR2, PTPN21, ADGRL2, CCDC57, PDE9A, TRIT1, KDM4C, MAST1, ULK4, TAF2, BRD9, SLC36A4, RSPRY1, CTTNBP2, CIAO1, CCNL2, XPO4, SPATA1, DENND4A, VPS54, DCAF5, SCFD1, ZNF438, EPB41L2, AP4S1, MACROH2A1
